Source: Rummagene, which extracts columns of genes from supplementary tables. Genes are given as human symbols even where the study used another organism, and not in the table's order.

Genes (16): DEK, CNR2, RARA, VAMP2, FOXQ1, BDNF, ROCK1, KIAA0319, PTEN, KLF2, BACE1, AKT3, UCHL1, ABCA1, KAT8, HSPB8
Column: fnagi-13-641080.nxml--Gene_protein_interaction
Caption: HNRNPK-miR-7 cascade to post-transcriptionally affect metabolic pathways in AD (Fernández-de Frutos et al., 2019). **Table 2**  Upregulated miRNAs in AD subject, animal models of AD or related cell lines and their functions in progression of ADGTDC-1ephB2, sirt1, GluA2PPARγPPAR-γINSR, IRS-2, IDEKIAA0319HSPB8BACE1KLF2DEKRARAKAT8FOXQ1-Bcl-W, DUSP6, PPP1CAPTENBDNFApoECB2Lrp2ROCK1IRAK-1ABCA1VAMP2IGF-1Nrn1Rb1UCHL1AKT3

Paper: PMC8005705
